Gene lists read by software from the paper's tables and supplementary files (Rummagene). Names were converted to human gene symbols, whatever the organism studied; row order is not kept.

Genes (2214): AASS, ABCC1, ABCC11, ABCC3, ABCC4, ABHD17A, ABHD17C, ABHD2, ABHD3, ABHD5, ABI2, ABLIM1, ABR, ABRACL, ACAA2, ACADM, ACADVL, ACAT1, ACD, ACO2, ACOT7, ACP1, ACP6, ACSL3, ACSS3, ACTR2, ACTR3, ACVR1, ACYP1, ACYP2, ADAM15, ADAM17, ADAM9, ADAMTS9, ADAT1, ADCY3, ADD3, ADGRA3, ADGRG1, ADGRL2, ADGRV1, ADI1, ADIPOR1, ADNP, ADSS2, AEBP2, AFAP1, AFF1, AFG3L2, AFTPH, AGAP1, AGBL4, AGO2, AGPAT3, AGPAT5, AGR2, AGRN, AHCTF1, AHDC1, AHNAK, AHR, AIDA, AIG1, AK4, AKAP11, AKAP13, AKAP6, AKIRIN1, ALCAM, ALDH3A2, ALDH7A1, ALKBH5, ALYREF, AMPH, AMZ1, ANAPC4, ANG, ANKH, ANKLE2, ANKRD10, ANKRD17, ANKRD28, ANKRD29, ANKRD44, ANKRD9, ANKS1B, ANKS6, ANTXR2, ANXA2, ANXA5, AP1S3, AP2B1, AP3D1, AP4S1, APAF1, APEX1, APH1A, API5, APP, APPBP2, ARAP2, ARB2A, AREG, ARFGAP3, ARFGEF2, ARFGEF3, ARHGAP20, ARHGAP21, ARHGAP26, ARHGAP42, ARHGAP44, ARHGAP5, ARHGEF10, ARHGEF11, ARHGEF12, ARHGEF18, ARHGEF2, ARID1A, ARID3A, ARID3B, ARID4B, ARID5B, ARIH1, ARIH2, ARLN, ARMCX2, ARNT2, ARPC5, ARPP19, ASAH1, ASAP1, ASAP2, ASB3, ASCC3, ASH2L, ASPH, ASXL2, ATAD2, ATAD2B, ATAD5, ATF7, ATF7IP, ATG16L1, ATL2, ATN1, ATOSA, ATOX1, ATP11B, ATP13A5, ATP1A1, ATP1B1, ATP2C1, ATP2C2, ATP5F1A, ATP5F1E, ATP5MC1, ATP5MC3, ATP5ME, ATP5PF, ATP6V1A, ATP6V1E2, ATP6V1G1, ATP8A1, ATP9A, ATRX, ATXN1, ATXN7, AZIN1, B4GALNT3, B4GALT4, B4GALT5, BACE2, BACH2, BAG4, BAG5, BAG6, BAIAP2, BAIAP2L1, BAZ1A, BAZ2A, BBX, BCAP31, BCAR1, BCAR3, BCAS1, BCAS2, BCL10, BCL9, BCLAF1, BCOR, BCR, BEND7, BHLHE40, BICD1, BID, BIRC6, BLM, BLOC1S4, BLZF1, BMAL2, BMI1, BMP1, BMP2K, BMP6, BMP7, BMPR1B, BNIP3L, BOD1L1, BPTF, BRCA1, BRCA2, BRCC3, BRD2, BRD9, BRI3BP, BRIP1, BRMS1L, BROX, BRWD1, BRWD3, BTBD3, BTC, BTF3L4, BTG1, BTG3, BZW1, C11orf58, C12orf57, C17orf58, C19orf25, C1GALT1, C1orf53, C1orf56, C21orf58, C22orf39, CA2, CACNA1H, CACNB2, CACNB4, CACYBP, CAD, CADPS2, CALM2, CAMK1D, CAMK2D, CAMK2N1, CAMK2N2, CAMSAP2, CAMTA1, CAND1, CAPN2, CAPN8, CARD14, CARHSP1, CARMIL1, CASD1, CASP8AP2, CAST, CAT, CBFB, CBLB, CBX2, CBX4, CBX5, CBX6, CCAR2, CCDC117, CCDC122, CCDC125, CCDC137, CCDC138, CCDC14, CCDC149, CCDC18, CCDC25, CCDC47, CCDC50, CCDC63, CCDC68, CCDC88C, CCDC91, CCDC93, CCN1, CCN2, CCNB1IP1, CCNC, CCND3, CCNE2, CCNI, CCNJL, CCNL2, CCNO, CCNYL1, CCSER1, CCT2, CCT3, CCT6A, CD151, CD163L1, CD302, CD63, CDC14B, CDC25A, CDC37, CDC42EP1, CDC42EP3, CDC45, CDC50A, CDC5L, CDC6, CDCA5, CDCA7L, CDK12, CDK14, CDK2, CDK6, CDRT4, CDT1, CEBPB, CEBPZ, CEBPZOS, CECR2, CENPB, CENPK, CENPL, CENPO, CENPP, CENPQ, CENPU, CEP128, CEP15, CEP162, CEP57, CEP78, CEP95, CERS2, CERS4, CERS6, CETN3, CFAP44, CFL2, CGAS, CGN, CHAF1A, CHCHD2, CHD3, CHD4, CHD8, CHEK1, CHIC2, CHMP1B, CHPF, CHSY3, CIAO1, CIB1, CIBAR1, CIRSR, CITED2, CKAP2, CKAP4, CKB, CKLF, CLASP1, CLCF1, CLDND1, CLEC11A, CLN8, CLSPN, CLSTN1, CLSTN3, CLTC, CLU, CMIP, CMTM6, CMTM8, CNKSR3, CNN2, CNOT2, CNOT6, CNOT6L, CNOT7, CNOT8, CNOT9, CNTLN, COA5, COCH, COIL, COL18A1, COL4A3, COL4A4, COMMD5, COMMD6, COP1, COPA, COPB1, COPB2, COPG1, COPS3, CORO1A, CORO1C, CORO2A, COX14, COX17, COX4I1, COX5A, COX5B, COX7A2, COX7A2L, COX7B, COX7C, COX8A, CP, CPAP, CPE, CPLANE1, CPNE4, CPSF3, CPSF7, CRABP1, CRACDL, CRACR2A, CRCP, CREB3L2, CRIM1, CRIPT, CRPPA, CRTC3, CRYBG1, CRYBG3, CRYL1, CSDE1, CSE1L, CSGALNACT1, CSNK1D, CSNK1E, CSRNP1, CSTB, CTBP1, CTDSP2, CTHRC1, CTNNAL1, CTNNB1, CTNNBIP1, CTNND2, CTSB, CTTN, CUEDC1, CUTA, CXADR, CXCL8, CYB561, CYB5B, CYBRD1, CYFIP1, CYFIP2, DAP, DARS1, DAZAP2, DBI, DBN1, DBNDD1, DBNDD2, DCAF6, DCAF7, DCBLD2, DCLK1, DCLRE1B, DCTN6, DCUN1D1, DCUN1D4, DDAH1, DDI2, DDX1, DDX11, DDX17, DDX27, DDX42, DDX5, DEAF1, DEK, DENND11, DENND5B, DERA, DESI2, DFFA, DGKD, DGUOK, DHCR24, DHFR, DHRS1, DHRS7B, DHX15, DHX40, DHX9, DIAPH3, DIP2A, DIP2B, DISC1, DKC1, DLG2, DLX1, DMTN, DNAAF11, DNAH14, DNAJC12, DNAJC21, DNAJC22, DNAJC3, DNAJC5, DNM1L, DNM3, DNMT1, DNMT3A, DOCK11, DOCK3, DOCK4, DOCK5, DOCK9, DONSON, DORIP1, DPM1, DPM3, DPY19L1, DPY30, DPYD, DPYSL2, DRAM1, DRC4, DROSHA, DSP, DSTN, DTD2, DTL, DTNB, DTWD1, DUSP4, DUSP6, DYNC1LI2, E2F3, E2F6, E2F7, E2F8, EAPP, EBF4, EBPL, ECE1, ECHDC1, EDN1, EEF1A1, EEF1AKMT1, EEF1B2, EEPD1, EFL1, EFR3B, EGFR, EGR1, EHBP1L1, EHF, EIF3L, EIF4A2, EIF4EBP1, EIF4G1, EIF4G2, EIF4G3, EIF5, EIPR1, ELAC2, ELAPOR1, ELF1, ELF2, ELF5, ELK3, ELK4, ELL2, ELOVL6, ELP3, EMCN, EML4, EML5, EML6, EMSY, ENAH, ENO1, ENPP1, ENSA, ENTPD4, EP300, EPAS1, EPB41L2, EPHA6, EPHB6, EPN2, EPS8L2, ERBB2, ERBB3, ERBIN, ERC1, ERCC3, ERG, ERGIC2, ERI1, ERICH1, ERLEC1, ERN1, ERO1A, ERRFI1, ESCO1, ESCO2, ESRP1, ESRRA, ETFA, ETFB, ETNK1, ETS2, ETV4, ETV5, ETV6, EXO1, EXOSC9, EXPH5, EXTL3, EYA2, EYA4, F3, FAAP20, FAF1, FAM110C, FAM111A, FAM111B, FAM114A1, FAM162A, FAM168B, FAM177A1, FAM184A, FAM193A, FAM20C, FAM222B, FAM89A, FAM89B, FAM91A1, FANCA, FANCD2, FANCI, FANCL, FANCM, FARP1, FAXC, FBXL14, FBXL17, FBXL7, FBXO11, FBXO25, FBXO32, FBXO33, FBXO5, FBXW11, FBXW7, FDFT1, FDPS, FDX1, FEN1, FEZ2, FGD4, FGD6, FGF13, FGFR1, FHOD1, FIBCD1, FIGN, FIGNL1, FIP1L1, FIRRM, FKBP10, FKBP3, FKBP4, FLII, FLNA, FLVCR2, FMC1, FMNL2, FN1, FNBP1L, FNDC3A, FNDC3B, FNIP2, FNTA, FOSL1, FOXA1, FOXD1, FOXM1, FOXN2, FOXO1, FOXP1, FOXP4, FRAS1, FRMD8, FRYL, FTSJ3, FURIN, FXR1, FXYD3, FYRD1, G2E3, G3BP2, G6PD, GAB1, GABARAPL2, GABBR2, GALNT1, GALNT10, GALNT12, GALNT13, GALNT18, GALNT2, GALNT7, GAPDH, GAREM1, GARRE1, GATA6, GATAD2B, GBX2, GCC2, GCLC, GCNT1, GEMIN2, GEN1, GFUS, GINS2, GINS4, GJB2, GLI3, GMCL1, GMNN, GNA12, GNA13, GNAQ, GNAS, GNB5, GNG12, GNG5, GNL1, GNL3, GOLGA3, GOLGA7, GOLGB1, GOLM1, GOPC, GORASP2, GOT2, GPATCH11, GPATCH2, GPC6, GPD2, GPHRB, GPR137B, GPR137C, GPR37, GPR39, GPRIN1, GPX4, GRAMD2B, GRB10, GRB7, GRHL1, GRID1, GRIP1, GRM8, GRSF1, GSN, GSR, GTF2B, GTF2E2, GTF3C2, GUCY1A1, GUCY1A2, GUCY1B1, GULP1, GXYLT2, GYG1, GYG2, H1-2, H1-3, H1-4, H2AC12, H2AC20, H2AZ1, H3-3A, H4C3, HACD2, HADH, HAT1, HAUS1, HDAC2, HDAC8, HDDC2, HDGFL3, HDLBP, HEATR5A, HEATR6, HEBP2, HECTD1, HELLS, HELZ, HERC2, HERPUD1, HES1, HES4, HGSNAT, HIF1A, HIGD1A, HIP1, HIP1R, HIPK1, HIPK2, HIVEP1, HIVEP2, HMBOX1, HMGA1, HMGA2, HMGCS1, HMGN1, HNF4G, HNMT, HNRNPA1, HNRNPAB, HNRNPD, HNRNPDL, HNRNPH1, HOMER1, HOMER3, HOOK1, HOOK3, HOXB7, HOXC9, HPCAL1, HPS3, HR, HS3ST5, HS6ST1, HS6ST2, HSBP1, HSBP1L1, HSD17B11, HSP90AA1, HSPA1B, HSPA4L, HSPA8, HSPD1, HSPE1, HSPH1, HUNK, IAH1, ID2, ID4, IDH1, IDI1, IER5L, IFNGR2, IFT20, IGF2BP2, IGFBP2, IKBIP, IKBKB, IL20RA, ILF3, IMMP1L, IMMT, INAVA, INSIG1, INTS10, INTS2, INTS3, INTS6, IPO5, IPO7, IQSEC1, IRAK1, IREB2, IRF2BP2, IRX2, IRX4, ISCA1, ITGA3, ITGA6, ITGAV, ITGB1, ITGB1BP1, ITGB3BP, ITGB6, ITM2B, ITPR3, ITPRIPL2, ITSN2, JADE1, JAG1, JAZF1, JUNB, KALRN, KANSL1L, KARS1, KAT2B, KAT6A, KCND3, KCNF1, KCNK1, KCNMA1, KCNMB4, KCNS3, KCTD1, KDM2B, KDM5A, KDM5B, KHDRBS3, KHSRP, KIAA0319L, KIAA0513, KIAA0825, KIAA1191, KIAA1549, KIAA1958, KIDINS220, KIF13B, KIF1A, KIF1B, KIF3C, KLC1, KLF11, KLF12, KLF3, KLF5, KLHL2, KLHL20, KLHL23, KLHL28, KLHL29, KLHL36, KLHL5, KNTC1, KPNA3, KRAS, KRR1, KRT81, L3MBTL3, LAD1, LAMA3, LAMC1, LARP1B, LARP4, LARP6, LASP1, LATS2, LBR, LCLAT1, LCOR, LCORL, LDAH, LDHA, LDHB, LDLR, LDLRAP1, LEF1, LEMD3, LEPROTL1, LFNG, LGALS3, LGR4, LHFPL2, LHFPL6, LIMCH1, LIMD1, LIMS1, LIN54, LIPH, LITAF, LMAN1, LMAN2, LMNB2, LMO4, LMO7, LNX1, LONP1, LONP2, LONRF3, LOX, LPCAT1, LPIN1, LPIN2, LPP, LRATD2, LRCH1, LRIF1, LRIG3, LRP10, LRP12, LRP1B, LRP5, LRP6, LRP8, LRRC69, LRRC75A, LRRCC1, LSM1, LSM3, LSM6, LSM7, LUZP1, LYN, LYPD1, LYSMD2, LYSMD3, M6PR, MACC1, MACF1, MACO1, MACROD2, MACROH2A1, MAD2L1, MAFF, MAGED1, MAGEF1, MAK16, MALL, MANBA, MANEAL, MAP1B, MAP1LC3B, MAP2K4, MAP3K13, MAP3K20, MAP3K21, MAP3K5, MAP4K3, MAP4K4, MAP7, MAP9, MAPK6, MARCHF1, MARCHF3, MARCHF9, MARCKS, MARCKSL1, MARF1, MARK1, MARVELD3, MASTL, MBIP, MBOAT2, MBP, MCF2L2, MCFD2, MCL1, MCM10, MCM2, MCM3, MCM3AP, MCM4, MCM5, MCM6, MCM8, MCM9, MCPH1, MCRIP1, MCTP1, MCTP2, MCUB, MDGA2, MDH1, MDK, ME2, MECOM, MED10, MED13, MED23, MED4, MEF2A, MEF2C, MEIS1, MEIS2, MEIS3, MESD, METTL21A, METTL23, METTL9, MEX3A, MFHAS1, MFN2, MFSD6, MGA, MGAT4A, MGAT5, MGME1, MGST1, MIA2, MIA3, MICAL3, MICOS10, MID1, MIDN, MIPOL1, MIS18BP1, MITD1, MLF2, MLLT6, MLXIP, MMS22L, MND1, MOB1A, MOB1B, MOB3B, MON1B, MORF4L1, MPHOSPH6, MPHOSPH8, MPLKIP, MPV17, MRE11, MRPL30, MRPL33, MRPL36, MRPL50, MRPL51, MRPL57, MRPS17, MRPS21, MRPS23, MRPS6, MSANTD3, MSH2, MSH6, MSI1, MSI2, MSMB, MSMO1, MSRA, MT2A, MTA1, MTA3, MTCH1, MTF2, MTFP1, MTHFD1L, MTHFD2L, MTHFS, MTLN, MTMR9, MTURN, MUC5B, MUCL1, MXD1, MXI1, MYH10, MYO10, MYO19, MYO5A, MZT2A, N4BP1, N4BP2, NAA15, NAA16, NAA35, NAB1, NAB2, NANS, NAP1L1, NAP1L4, NARF, NASP, NAV2, NBAS, NBPF14, NBPF19, NBPF26, NCAPD2, NCAPD3, NCAPH, NCF2, NCK2, NCKAP1, NCOA1, NCOA3, NCOR1, NCOR2, NDE1, NDRG1, NDRG2, NDUFA11, NDUFA5, NDUFA6, NDUFA9, NDUFAF6, NDUFAF8, NDUFB5, NDUFS1, NDUFS5, NDUFS6, NDUFV1, NDUFV2, NECTIN1, NEDD4, NEDD9, NEMP1, NEO1, NET1, NF2, NFAT5, NFE2L2, NFIA, NFIC, NFXL1, NGRN, NHSL1, NICOL1, NIPAL1, NIPAL2, NIPBL, NIPSNAP2, NKX2-8, NMD3, NMRAL1, NOL10, NOL11, NOL4L, NONO, NOP9, NOTCH2, NOTCH2NLC, NOTCH3, NOVA1, NPAS2, NPAT, NPNT, NPTN, NQO1, NR1D1, NR1D2, NR2C1, NR2C2, NR2F1, NR2F2, NR3C2, NR4A1, NRAS, NSD2, NSD3, NT5C2, NT5DC2, NTN1, NUBPL, NUCKS1, NUDT15, NUDT22, NUDT8, NUDT9, NUFIP2, NUP153, NUP155, NUP42, NUP50, NUP54, NUP58, NXPH1, NXPH4, OCIAD1, OCIAD2, ODC1, ODF2L, OLA1, OLFM2, ONECUT1, ONECUT2, OPN3, ORAI3, ORC1, ORC6, ORMDL1, OSBPL10, OSBPL1A, OSBPL2, OSBPL5, OSBPL6, OSBPL8, OSGIN1, OST4, OTUD7B, OTULINL, OXR1, PABPC1, PABPN1, PACS1, PACSIN2, PAFAH1B2, PAICS, PAIP2, PAK1, PALM, PANK2, PAPSS1, PARM1, PARP1, PARP8, PARVA, PAX9, PBRM1, PBX3, PCBP2, PCBP3, PCDH1, PCDHB2, PCGF2, PCLAF, PCM1, PCMTD1, PCNA, PCNP, PCNT, PCNX2, PDCD6IP, PDE4D, PDE4DIP, PDE8A, PDE9A, PDGFC, PDIA6, PDK1, PDLIM5, PDS5A, PDSS2, PDXK, PEAK1, PEG10, PERP, PET100, PEX11B, PFKL, PGD, PGK1, PGM1, PGM2, PGRMC2, PHACTR2, PHB2, PHF10, PHF12, PHF3, PHGDH, PHIP, PHLDA1, PHLDA2, PHTF1, PI4K2B, PI4KB, PIAS1, PIAS3, PID1, PIGF, PIK3C2A, PIK3C2B, PIN4, PIP5K1A, PITPNB, PITPNC1, PKD2, PKM, PKP2, PLA2G12A, PLCB1, PLCB4, PLCL2, PLD1, PLEK2, PLEKHA2, PLEKHA3, PLEKHA5, PLEKHA7, PLEKHF2, PLEKHH2, PLEKHS1, PLOD2, PLPP5, PLS3, PMEPA1, PMP22, PNISR, PNKD, PNN, PNP, PNPLA2, PNRC1, POC1B, POGK, POGLUT3, POGZ, POLA2, POLD4, POLE, POLE4, POLQ, POLR2B, POLR2H, POLR2L, POLR3D, POLR3GL, PON2, PPARG, PPARGC1A, PPAT, PPIA, PPIL3, PPM1B, PPM1D, PPM1G, PPME1, PPP1CB, PPP1R14B, PPP1R15B, PPP1R3B, PPP1R7, PPP1R9A, PPP2CB, PPP2R2A, PPP2R3C, PPP4R1, PPP6R3, PRDM5, PRDX6, PRELID2, PRELID3B, PRH1, PRICKLE1, PRICKLE2, PRIM1, PRIM2, PRKAA1, PRKAA2, PRKACB, PRKAR1A, PRKAR2A, PRKCA, PRKD1, PRKD3, PRKDC, PRKG1, PRMT2, PRNP, PRORP, PRPF39, PRPF40A, PRPF8, PRPS2, PRR15, PRRC1, PRRC2C, PRRG4, PRSS16, PRTFDC1, PSD3, PSIP1, PSMB4, PSMD12, PSMD6, PSME4, PSMG1, PSORS1C1, PTGES3, PTGFRN, PTGR1, PTK7, PTMA, PTPN1, PTPN11, PTPN12, PTPN2, PTPN9, PTPRB, PTPRE, PTPRG, PTPRN2, PTPRT, PTPRU, PTRHD1, PTTG1IP, PUM1, PUM2, PWWP3A, PXDN, PXMP2, PXN, PYGB, PYGL, PYGO1, PYURF, QSER1, QSOX1, RAB10, RAB11B, RAB11FIP1, RAB22A, RAB25, RAB27B, RAB29, RAB31, RAB32, RAB3IP, RAB40C, RAB4A, RAB5A, RABGAP1L, RAD1, RAD18, RAD51, RAD51AP1, RAD51C, RAD54B, RAD54L, RAE1, RAI1, RAI14, RALGAPA2, RANBP2, RAP1B, RAPGEF2, RAPGEF5, RASA2, RASEF, RASGEF1B, RASGEF1C, RASSF3, RASSF5, RB1, RBBP4, RBCK1, RBFOX2, RBM47, RBMS1, RBMS2, RBPJ, RBPMS2, RC3H1, RCAN1, RCC2, RDH10, RECQL, RECQL4, RELL1, RERE, REST, REV1, REXO2, RFC1, RFC3, RFC4, RFWD3, RGL1, RGP1, RGS10, RGS17, RHOQ, RICTOR, RIDA, RIF1, RILPL2, RIMKLB, RIMS2, RIN2, RIOK3, RIOX2, RIPK4, RMI1, RNASE4, RNASEH1, RNASEH2B, RND1, RND3, RNF130, RNF144A, RNF145, RNF157, RNF170, RNF19A, RNFT1, ROBO1, ROBO2, ROCK2, RORA, RPL15, RPL22, RPL23, RPL23A, RPL24, RPL27A, RPL30, RPL31, RPL34, RPL36, RPL37, RPL37A, RPL38, RPL39L, RPL41, RPL9, RPLP2, RPN1, RPRD2, RPS12, RPS17, RPS21, RPS28, RPS6KB1, RPS7, RRAGD, RRBP1, RRM1, RRM2, RRP1B, RTN4, RUNX1, RUNX2, RXYLT1, S100A10, S100A2, S100P, SAFB, SAFB2, SAMD1, SAMD4A, SAP18, SARAF, SARNP, SASH1, SASS6, SAT1, SATB1, SATB2, SBF2, SBK1, SBNO1, SCAMP5, SCAPER, SCARA3, SCD, SCD5, SCFD1, SCFD2, SCLT1, SCN1B, SCOC, SCP2, SCYL2, SDC1, SDCBP, SDCCAG8, SDF2L1, SDHAF2, SDHD, SDK2, SEC11C, SEC14L1, SEC14L2, SEC23A, SEC24B, SEC24D, SEC61B, SEC61G, SEL1L3, SELENBP1, SELENOF, SELENOH, SELENOI, SEMA3E, SEMA4B, SEMA5A, SEPTIN10, SEPTIN2, SEPTIN9, SERINC1, SERINC3, SESTD1, SETBP1, SETD5, SETD7, SETX, SF3B4, SF3B6, SFMBT1, SFMBT2, SFT2D2, SGCE, SGMS1, SGMS2, SGO1, SH2D4A, SH3BGRL, SH3BGRL2, SH3BP4, SH3D19, SH3GL3, SH3PXD2A, SH3RF1, SH3YL1, SHANK2, SHC1, SHMT2, SIK2, SIKE1, SIMC1, SIN3A, SINHCAF, SIRPA, SIX2, SKA2, SKA3, SLAIN2, SLBP, SLC10A3, SLC20A1, SLC22A15, SLC22A23, SLC23A2, SLC25A16, SLC25A21, SLC25A24, SLC25A37, SLC27A2, SLC2A13, SLC30A7, SLC30A9, SLC36A4, SLC37A1, SLC37A3, SLC38A10, SLC39A14, SLC39A7, SLC39A8, SLC41A1, SLC41A2, SLC44A5, SLC49A4, SLC4A4, SLC4A7, SLC5A3, SLC6A16, SLC6A6, SLC6A8, SLC7A11, SLC8A1, SLC9D1, SLF1, SLFN5, SLIT2, SLITRK6, SLPI, SLU7, SLX4IP, SLX9, SMAD3, SMAD4, SMAD5, SMAD9, SMAGP, SMARCA2, SMARCA5, SMARCAD1, SMARCC1, SMARCC2, SMARCD1, SMARCD2, SMC5, SMC6, SMCHD1, SMCO4, SMDT1, SMIM10L1, SMIM14, SMIM19, SMIM20, SMIM31, SMURF2, SMYD3, SNAP29, SNED1, SNRPE, SNRPG, SNTB1, SNX27, SNX3, SNX6, SNX7, SOAT1, SOBP, SOCS2, SORBS3, SOWAHC, SOX11, SOX4, SOX6, SOX9, SP3, SPAG1, SPAST, SPATA13, SPATS2, SPATS2L, SPECC1, SPIDR, SPINDOC, SPIRE1, SPIRE2, SPMAP2, SPR, SPRED1, SPRED2, SPRING1, SPRY4, SPTBN1, SPTBN2, SPTSSA, SQLE, SRBD1, SRD5A1, SREBF2, SRGAP2, SRGAP2C, SRP54, SRP9, SRRM1, SRSF1, SRSF7, SSH2, SSR1, ST13, ST3GAL1, ST3GAL5, ST3GAL6, STAMBP, STARD4, STARD8, STAU1, STIM2, STK24, STK38L, STK4, STOX2, STRAP, STRN, STRN3, STX18, STX1A, STX5, STX6, STXBP5, SUB1, SUCLA2, SUGT1, SULF2, SUMO1, SUMO2, SUMO3, SUPT16H, SUPT4H1, SUPT6H, SUSD6, SVIP, SWAP70, SYK, SYNCRIP, SYNJ2BP, SYT16, TAB2, TACC3, TAF11, TAF1B, TAF1D, TALDO1, TANC1, TANC2, TANK, TAPT1, TARS1, TASOR, TBC1D1, TBC1D16, TBC1D2, TBC1D2B, TBC1D30, TBC1D31, TBC1D4, TBC1D8, TBC1D9B, TBK1, TBL1XR1, TBX3, TCF19, TCF25, TEAD4, TEP1, TERF2IP, TES, TEX10, TFDP2, TFF3, TFG, TFRC, TGFB1, THOC7, THRB, THUMPD2, THUMPD3, TIA1, TIAM1, TICRR, TIFA, TIMELESS, TIMM13, TIMM8B, TIMP1, TJP1, TJP2, TK1, TLCD4, TLE1, TLE2, TLE5, TLK1, TLNRD1, TM2D1, TM2D2, TMA7, TMBIM6, TMCO1, TMEM123, TMEM131, TMEM131L, TMEM132A, TMEM135, TMEM178B, TMEM18, TMEM183A, TMEM214, TMEM230, TMEM258, TMEM263, TMEM33, TMEM45B, TMEM50A, TMEM54, TMEM59, TMEM65, TMEM9, TMEM97, TMOD2, TMOD3, TMSB10, TMTC1, TMTC2, TMX4, TNFAIP1, TNFAIP8, TNFRSF10A, TNFRSF10B, TNFRSF12A, TNFRSF1A, TNFRSF21, TNIK, TNKS, TNRC6B, TNS2, TNS3, TOGARAM1, TOM1L2, TOMM20, TONSL, TOP2B, TOP3A, TOPBP1, TOX4, TPD52L2, TPI1, TPK1, TPM2, TPP2, TPR, TPRKB, TPT1, TRA2B, TRAF3, TRAF4, TRAF5, TRAF7, TRAK1, TRAM1, TRAPPC10, TRAPPC12, TRAPPC2B, TRAPPC6B, TRERF1, TRIB1, TRIM13, TRIM27, TRIM33, TRIM37, TRIM44, TRIO, TRIP10, TRIP12, TRMT10C, TRMT6, TSC22D1, TSHZ3, TSPAN12, TSPAN13, TSPAN3, TSPAN5, TSPAN8, TSTD1, TTC14, TTC19, TTC3, TTC32, TTC39C, TTF2, TTYH3, TUBA4A, TUBB3, TUBD1, TULP3, TUSC3, TUT7, TVP23C, TWF2, TWSG1, TXNDC5, TXNDC9, TYMS, TYW3, U2SURP, UACA, UAP1, UBALD2, UBAP2L, UBASH3B, UBE2B, UBE2E1, UBE2E2, UBE2E3, UBE2K, UBE2L3, UBE2N, UBE2Q1, UBE2T, UBE2V1, UBE3A, UBL4A, UBL5, UBR4, UBR5, UBR7, UBXN2A, UBXN4, UBXN6, UCHL3, UCHL5, UCK2, UFL1, UGDH, UGGT2, UGT2B15, UGT8, UHRF1, ULBP2, UNG, UPP1, UQCC5, UQCR10, UQCR11, UQCRB, UQCRH, UQCRQ, USB1, USP1, USP10, USP22, USP33, USP34, USP37, USP38, USP46, USP47, USP5, USP53, USP8, UST, UTP3, UTRN, UXS1, VASP, VAV3, VCF1, VDAC1, VDAC3, VEGFA, VEGFB, VEGFC, VEZF1, VEZT, VMA21, VMP1, VOPP1, VPS13A, VPS35L, VPS36, VPS37B, VPS45, VPS54, VPS72, WASF3, WASL, WBP11, WDR1, WDR26, WDR43, WDR76, WEE1, WLS, WNK1, WNK2, WNT4, WRN, WSB2, WWTR1, XKR6, XPC, XPO4, XPO7, XPOT, XRCC2, XRCC5, XRN1, YAP1, YBEY, YBX3, YEATS2, YEATS4, YES1, YIPF4, YIPF5, YPEL3, YPEL5, YTHDC1, YTHDF1, YTHDF2, YWHAQ, YWHAZ, ZBED11, ZC3H12C, ZC3H18, ZCCHC14, ZDHHC13, ZDHHC20, ZDHHC5, ZDHHC7, ZFHX3, ZFP36L1, ZGRF1, ZMYM2, ZMYND8, ZNF100, ZNF121, ZNF217, ZNF219, ZNF226, ZNF229, ZNF24, ZNF254, ZNF257, ZNF26, ZNF275, ZNF281, ZNF292, ZNF367, ZNF430, ZNF431, ZNF451, ZNF512B, ZNF519, ZNF544, ZNF551, ZNF552, ZNF562, ZNF585A, ZNF592, ZNF625, ZNF638, ZNF644, ZNF664, ZNF680, ZNF695, ZNF703, ZNF704, ZNF718, ZNF721, ZNF724, ZNF726, ZNF730, ZNF732, ZNF736, ZNF749, ZNF827, ZNF85, ZNF850, ZNF92, ZNF93, ZNHIT6, ZRANB2, ZSWIM6
Column: 13073_2024_1407_MOESM9_ESM.xlsx-RT_CS3_Features-gene

Genes (981): AAAS, AAMDC, ABRACL, ACP1, ACTL6A, ACYP1, ADI1, AGR2, AIP, AIRIM, AKIRIN2, ALG2, ALKBH3, ALKBH5, ALYREF, ANAPC11, ANAPC15, ANG, ANKRD9, ANLN, ANP32B, ANP32E, ANXA5, APH1A, APOLD1, ARF1, ARHGAP11A, ARHGAP11B, ARHGAP19, ARHGEF2, ARHGEF39, ARL6IP1, ASF1A, ASPM, ATF4, ATG101, ATP1B1, ATP5IF1, ATP5MC2, ATP5MC3, ATP5MJ, ATP5PO, AUP1, AURKA, AURKB, AZI2, B2M, BACC1, BANF1, BCAS2, BCL2L12, BCL7C, BET1, BEX2, BGLAP, BIK, BIRC5, BLOC1S1, BMP2, BMP7, BOD1, BOLA1, BORA, BRCA2, BRD8, BRF2, BRI3, BSG, BTBD6, BTG1, BUB1, BUB1B, BUB3, C11orf68, C12orf57, C14orf119, C15orf61, C1orf56, C21orf58, C22orf39, C2orf69, C4orf46, C5orf34, C6orf62, C9orf40, CACYBP, CALM2, CANT1, CASP6, CASTOR2, CBR3, CBX1, CBX5, CCDC18, CCDC25, CCDC34, CCDC59, CCDC77, CCNA2, CCNB1, CCNB1IP1, CCNB2, CCNF, CCNG2, CCNO, CCSAP, CD151, CD9, CDC20, CDC25B, CDC25C, CDC27, CDC42EP1, CDC6, CDCA2, CDCA3, CDCA4, CDCA5, CDCA8, CDK1, CDK2AP1, CDK2AP2, CDK5RAP2, CDK5RAP3, CDKN1B, CDKN2C, CDKN2D, CDKN3, CDT1, CEBPB, CEBPG, CENPA, CENPE, CENPF, CENPH, CENPK, CENPL, CENPM, CENPN, CENPO, CENPQ, CENPS, CENPT, CENPU, CENPW, CEP15, CEP20, CEP44, CEP55, CEP57L1, CEP70, CEP76, CFL2, CHCHD2, CHD4, CHEK1, CHEK2, CHMP1B, CHMP4A, CHPF, CILK1, CIP2A, CIRBP, CIRSR, CISD2, CIT, CKAP2, CKAP2L, CKAP4, CKAP5, CKLF, CKS1B, CKS2, CLK1, CMC2, CNIH4, CNN2, CNOT7, CNTRL, COA5, COA8, COIL, COMMD3, COMMD4, COMMD5, COPE, COQ2, CORO1A, COX17, COX4I1, COX7A2, COX7A2L, COX7B, COX8A, CPAP, CRABP1, CRACR2B, CREB3L4, CRELD2, CRIPT, CRTC2, CSE1L, CSNK2B, CSTF1, CTBP1, CTHRC1, CTSV, CXCL8, CYB561, CYC1, CYTH2, DAZAP1, DAZAP2, DBF4, DBNDD2, DCAF7, DCK, DCTN3, DCXR, DDAH2, DDIT3, DDX39A, DDX39B, DEDD2, DEK, DEPDC1, DEPDC1B, DERL2, DESI2, DGUOK, DHPS, DHRS2, DLGAP5, DNAJA1, DNAJB1, DNAJB11, DNAJB6, DNAJB9, DNAJC12, DNAJC22, DNAJC3, DNTTIP1, DORIP1, DPY30, DTYMK, DUSP12, DYNLL1, DYNLL2, E2F8, EAPP, ECH1, ECSIT, ECT2, EEF1AKMT2, EEF1D, EIF1, EIF1B, EIF3G, EIF4EBP1, EIF5, EMC4, EMC9, EME1, ENY2, EPHB6, EPOR, ERAL1, ERCC6L, ERLEC1, ERVK3-1, ESCO2, ESPL1, ESRP1, ETFB, ETS2, EXOSC8, EXPH5, F12, FAABTP, FADD, FAM110A, FAM111A, FAM89B, FANCD2, FANCI, FBXL14, FBXL5, FBXO5, FDFT1, FICD, FKBP3, FKBP4, FKBPL, FMC1, FOXA1, FOXM1, FTH1, FURIN, FZD2, FZR1, G2E3, GABARAPL2, GAPDH, GAR1, GAS2L1, GAS2L3, GBX2, GEMIN2, GEMIN6, GEN1, GGH, GINS4, GIT1, GLRX5, GLUL, GMNN, GMPPA, GNAS, GORASP2, GOT1, GPN1, GPS1, GPSM2, GPX4, GRB7, GRHL1, GRK6, GSG1L, GTF2A2, GTF2B, GTF3C5, GTSE1, GYG1, H1-0, H1-10, H2AJ, H2AX, H2AZ1, H2AZ2, H2BC9, H3-3A, H3-3B, H4C3, HACL2, HAGH, HAUS4, HAX1, HDGF, HERPUD1, HES1, HIGD1A, HIGD2A, HINT1, HINT2, HIRIP3, HJURP, HLA-A, HMCES, HMG20B, HMGA1, HMGB1, HMGB2, HMGB3, HMGN1, HMGN2, HMMR, HNRNPA0, HNRNPA1, HNRNPA2B1, HNRNPH1, HNRNPH3, HNRNPK, HNRNPUL2, HOXC11, HOXC9, HP1BP3, HSBP1, HSD17B11, HSD17B7, HSP90AA1, HSP90B1, HSPA1B, HSPA5, HSPA8, HSPE1, HSPH1, HYLS1, HYOU1, ID2, IER3IP1, IFI27, IFT20, IFT27, IGFBP2, IGFBP4, IL20RA, ILF2, IMMP1L, INCENP, INSIG1, IQGAP3, IRAK1, IRF7, ISCA2, ISG20, ISOC2, ITGAE, ITGB3BP, ITPA, JADE2, JAGN1, JPT1, KATNA1, KBTBD2, KCTD9, KDM5B, KEAP1, KIAA0586, KIF11, KIF14, KIF15, KIF18A, KIF18B, KIF20A, KIF20B, KIF22, KIF23, KIF2C, KIF4A, KIF5B, KIFC1, KMT5A, KNL1, KNSTRN, KPNA2, KRR1, KRT10, KRTCAP2, LAPTM4A, LARP6, LBR, LDHB, LEPROTL1, LFNG, LITAF, LMAN2, LMNA, LMNB1, LMO4, LOX, LRIF1, LRR1, LSM2, LSM3, LSM4, LSM5, LSM6, LSM7, LSM8, LSR, LTAP1, MAD2L1, MAD2L1BP, MAD2L2, MAF1, MAGOH, MAGOHB, MANBAL, MANF, MARCKS, MAZ, MB, MBIP, MCUB, MDC1, MDH1, MDK, MDP1, MEAF6, MED10, MED21, MED30, MED7, MELK, MEPCE, MESD, METTL4, MEX3A, MGAT1, MGME1, MICOS10, MIIP, MIS12, MIS18A, MIS18BP1, MKI67, MLF2, MND1, MOB2, MOB4, MON1B, MPLKIP, MPST, MRFAP1, MRGBP, MRPL10, MRPL2, MRPL22, MRPL23, MRPL33, MRPL34, MRPL35, MRPL38, MRPL44, MRPL47, MRPL48, MRPL49, MRPL51, MRPL54, MRPL57, MRPL9, MRPS18B, MRPS18C, MRPS21, MRPS23, MRPS6, MT2A, MTCH1, MTFP1, MTFR2, MTHFD2, MTLN, MTMR14, MTRFR, MXD3, MYDGF, MYEF2, MZT1, MZT2A, MZT2B, NAA38, NCAPD2, NCAPD3, NCAPG, NCAPH, NCF2, NDC80, NDE1, NDUFA12, NDUFA2, NDUFA6, NDUFB3, NDUFB9, NDUFC1, NDUFS6, NDUFS8, NDUFV1, NEIL3, NEK2, NELFB, NEURL1B, NFKBIA, NFKBIL1, NGRN, NHP2, NIF3L1, NMU, NOP53, NOSIP, NPC2, NPW, NR1D2, NRARP, NRAS, NT5DC2, NUCB2, NUCKS1, NUDCD2, NUDT1, NUDT14, NUDT15, NUDT2, NUDT21, NUDT6, NUF2, NUP37, NUPR1, NUSAP1, NXPH4, OARD1, ODC1, ODF2, OIP5, ORC6, OSBP, OSTC, P4HB, PARK7, PARP2, PARPBP, PBK, PCBP1, PCBP2, PCLAF, PCNT, PDIA4, PDIA6, PEA15, PERP, PFDN4, PFKL, PFN1, PFN2, PHB2, PHF19, PHGDH, PHPT1, PIF1, PIGBOS1, PIH1D1, PIM3, PIMREG, PIP4P1, PITHD1, PKMYT1, PLEKHO1, PLGRKT, PLIN3, PLK1, PLK4, PLP2, PLPP5, PMF1, PNP, PNPO, POC1A, POLE4, POLR1D, POLR1H, POLR2E, POLR2G, POLR2H, POLR2K, POLR3GL, POP5, POP7, PPIA, PPIH, PPIL1, PPIL3, PPP1CA, PPP1R14B, PRC1, PRELID2, PRELID3B, PRMT5, PRPF38A, PRPSAP1, PRR11, PRR13, PRSS16, PSIP1, PSMA6, PSMB2, PSMC5, PSMD10, PSMD6, PSMD9, PSMG2, PSRC1, PTGES3, PTGR3, PTMA, PTMS, PTOV1, PTTG1, PXMP2, PYM1, PYURF, RAB11B, RAB13, RAB31, RAB32, RAC3, RACGAP1, RAD21, RAD51AP1, RAD51C, RAE1, RALBP1, RAN, RANBP1, RANGAP1, RASSF1, RBCK1, RBIS, RBM14, RBM38, RBM42, RBM8A, RBMX, RBX1, RCCD1, REEP4, REPIN1, RETREG2, RFC3, RFC4, RGS19, RHEB, RHEBL1, RHNO1, RHOC, RHOQ, RNASE4, RNASEH1, RND3, RNF181, RNF187, RNF26, RNF44, RNF5, RNF7, RNPS1, RPA3, RPL10, RPL10A, RPL36AL, RPL39L, RPL41, RPN1, RPP21, RPS19BP1, RPS27L, RPS7, RRM1, RRM2, RTKN2, RTN2, RUMY2, RUMY4, S100A10, S100A2, S100P, SACK1D, SAP18, SAP30, SAP30BP, SAP30L, SAPCD2, SARAF, SASS6, SCLT1, SCNM1, SDF2L1, SDR39U1, SEC11C, SEC61B, SEC61G, SELENOF, SELENOK, SELENOS, SEPHS1, SERP1, SF3A2, SF3B4, SF3B5, SF3B6, SFPQ, SGO1, SGO2, SGTA, SHCBP1, SHMT2, SIKE1, SIVA1, SKA1, SKA2, SKA3, SLC10A3, SLC25A6, SLC35B1, SLPI, SMAGP, SMARCB1, SMC2, SMC4, SMIM19, SMIM20, SMIM31, SMTN, SNRNP40, SNRPA, SNRPB, SNRPB2, SNRPC, SNRPD1, SNRPE, SNRPF, SNRPG, SNX3, SNX6, SORBS3, SOX11, SOX4, SPA17, SPAG5, SPAG7, SPATS2L, SPC25, SPDL1, SPR, SPSB3, SPTBN1, SPTSSA, SRGAP2, SRP19, SRP9, SRSF5, SRSF7, SSNA1, SSR2, STIL, STK17B, STMN1, STOM, STX5, SUB1, SUMO1, SUMO2, SUMO3, SUN2, SYF2, SYVN1, TACC3, TAF5, TAF9, TAGLN2, TARBP2, TBC1D31, TBPL1, TEDC1, TES, TGIF1, THOC3, THOC7, THOP1, TICRR, TIMELESS, TIMM10, TIMM13, TIMM9, TIPE1, TLE1, TLE3, TLE5, TLNRD1, TM2D2, TMA7, TMED9, TMEM106C, TMEM107, TMEM11, TMEM125, TMEM126A, TMEM138, TMEM18, TMEM187, TMEM214, TMEM230, TMEM237, TMEM256, TMEM258, TMEM259, TMEM50A, TMEM54, TMEM60, TMEM97, TMPO, TMSB10, TMT1A, TMUB1, TOP2A, TPI1, TPM2, TPRKB, TPT1, TPX2, TRAIP, TRAPPC2B, TRAPPC3, TRIB3, TRIM59, TRIOBP, TRIP13, TRMT112, TROAP, TSPAN8, TSSC4, TSTD1, TTC32, TTC9C, TTF2, TTK, TUBA1A, TUBA1B, TUBA1C, TUBA4A, TUBB, TUBB3, TUBB4B, TUBD1, TWF2, TXNDC12, TXNDC9, TYMS, UBALD1, UBALD2, UBB, UBC, UBE2B, UBE2C, UBE2J1, UBE2S, UBE2T, UBL7, UBLCP1, UBTF, UBXN1, UGP2, UNC50, UPF3B, UPP1, UQCC2, UQCC3, UQCR10, UQCRC1, USP1, UXT, VANGL1, VBP1, VDAC3, VEGFB, VKORC1, VMA22, VPS28, VPS72, VRK1, WASHC3, WBP1, WBP11, WBP2, WEE1, WRAP53, YBX2, YDJC, YIPF4, YIPF5, YJU2, YPEL3, YTHDC1, YWHAH, YWHAQ, ZBED11, ZFAND2A, ZFPL1, ZMAT5, ZMYM1, ZNF165, ZNF205, ZNF585A, ZNF681, ZNF695, ZNF714, ZNF85, ZNF850, ZNF93, ZNHIT3, ZSCAN16, ZWILCH, ZWINT
Column: 13073_2024_1407_MOESM9_ESM.xlsx-RPT_CS_Features-gene

Paper: PMC11572372 (part 4 of 5)
